Paper: PMC13619008
Source: Rummagene, which extracts columns of genes from supplementary tables. Genes are given as human symbols even where the study used another organism, and not in the table's order.

Column: pcbi.1014806.s015.xlsx-Table_S10-Table_S10_Centrality_analysis_result_of_RPL_signature_genes_on_the_PPI_network
Genes (100): RGS1, HLA-E, NFE2L3, WWP1, JUND, RPL7, CD69, SKAP2, RGCC, BRD2, RPLP2, PNISR, DKK1, RPL5, EZR, HBE1, HLA-A, RPL19, RPL7A, RPS29, CXCL14, SPP1, KLF6, ELF1, CCL4, HBZ, TIMP3, RPS20, RPL14, CGA, CST3, PPIA, TIMP1, ZNF331, TSC22D3, RPS4X, CDC42, SARAF, ZFP36L2, TGM2, IGFBP2, RPS15A, CCL4L2, DUSP1, PABPC1, CHD2, ARPC1B, ANK3, FN1, RPL37, BTG1, RPL39, RPS3A, PTGDS, ARIH1, IGFBP1, HLA-DQB1, SH3BGRL3, DDX24, GPR132, CSRNP1, NFKBIA, DCN, KRT8, RPL17, FTL, IGF2, RPL10A, HLA-B, JUN, SMC4, VIM, RBP1, SDCBP, HSPA1B, ZFP36, KRT7, GNLY, B2M, SRGN, APOD, TNFAIP3, HNRNPC, SIK3, BCL11B, RAB27A, DNAJA1, GALM, RPS25, RPL9, EIF5A, EIF3K, RPL10, PPA1, CXCR4, APOE, CSH1, RPS26, LUM, TRA2B
